Gene lists read by software from the paper's tables and supplementary files (Rummagene). Names were converted to human gene symbols, whatever the organism studied; row order is not kept.

Genes (7): CD19, ERBB2, TNFRSF8, CD22, CD33, TNFRSF17, EGFR
Column: CAI2-1-3.nxml--Target
Caption: antibody to act as carriers that transport the cytotoxic drug to target tumor cells [**1**]  List of antibody‐drug conjugates that have been approved for marketingCD33CD30HER2CD22CD79bNectin‐4TROP‐2BCMAEGFRCD19TF‐011

Paper: PMC10686136
